Paper: PMC8178351
Source: Rummagene, which extracts columns of genes from supplementary tables. Genes are given as human symbols even where the study used another organism, and not in the table's order.

Column: 41598_2021_91087_MOESM1_ESM.docx-2-Gene
Caption: Supplementary Information
Genes (11): ABCA1, ANLN, FOSL1, GPRC5A, JUN, KRT8, MKI67, NEK2, RRM2, SFN, TOP2A

Column: 41598_2021_Article_91087.nxml--Genes
Caption: the blood or not and what cells express them as detailed in the Table **3**  Gene’s products and blood or cell lineage using the Human Protein Atlas database were explored https://www.proteinatlas.org/SFNSERPINE1ANLNKRT8MKI67GPRC5ATOP2AABCA1RRM2NEK2
Genes (10): ABCA1, ANLN, GPRC5A, KRT8, MKI67, NEK2, RRM2, SERPINE1, SFN, TOP2A
